Paper: PMC2257944
Gene lists read by software from the paper's tables and supplementary files (Rummagene). Names were converted to human gene symbols, whatever the organism studied; row order is not kept.

Column: 1471-2164-9-27-S2.xls-Sheet1-Supplementary_table_PCR_primers_used_in_RT-PCR
Caption: genomic DNA contamination. Twenty four Pairs of PCR primers were designed using Primer3 software [**2**]  Additional file 2List of PCR primers used for experimental validation. This file contains the forward and reverse primers for 24 PCR reactions  Click here for file
Genes (20): CORO1B, GGN, EGR3, EPHA10, BAZ1A, PCSK9, CLASRP, PANX2, SPIN2A, CPZ, IL5, KRT85, KAZALD1, KLF2, MCM2, CHRNG, TNFRSF8, KLF13, KCNA6, ADCY3

Column: 1471-2164-9-27-S1.xls-Sheet1-Symbol
Caption: we determined the number of expressed probes in both arrays. As shown in Table **1**  Additional file 1List of detected antisense transcripts in Jurkat cells. This file lists the probes that were found to be confidently expressed in Jurkat cells at the antisense orientation. Both annotation and expression data are given  Click here for file
Genes (1415): PTPN7, RNF112, NPRL2, RHCG, EXOSC6, MMAB, FYTTD1, FBXO4, CYP3A7, PPP1R1B, RABL6, FBXO9, CD1E, MIF, CDKN2C, KLF1, RAB26, AMMECR1, PCGF2, UMODL1, COL16A1, PTPN2, SH3GL3, CNFN, HAS3, AFF2, OMG, ZFY, AMIGO3, DYNC2I2, PHF21B, LNX1, TSPAN33, CTSG, DNMT3A, PYM1, SOWAHA, HMGB2, IBSP, UBFD1, TRADD, PCDHGC5, LIMK2, PAX1, PLEKHG5, FEZF2, ASPHD1, DCTPP1, METTL3, ATP5PF, GLOD4, IKZF1, TRIM44, EVPL, ACOT7, KCTD8, DOK7, LRP1B, MINDY3, NFXL1, LRRC39, SLC12A4, KCNN3, PER1, IL10RA, CELF6, SNX10, GNRHR, MAEA, SLFNL1, IGF2BP1, IVD, MBOAT1, HTR2B, ARFGAP1, SPIN1, DGCR6, CHRNA2, ZNF41, ISLR2, DECR1, DCAF1, RAB11FIP3, COQ8B, SLC5A2, LSM14B, GPR62, HOOK2, CENPO, IL5RA, FBXL6, SRPK3, ABI3, RTN4R, MMP17, FBXL19, SMARCD3, PUSL1, PHYHIPL, KCP, RANBP3, SLC28A3, PRSS36, KAT7, FOXD2, TFAP2C, EDN3, DNAH11, ORAI1, ISM2, ELK3, VAV1, HORMAD1, H2AX, LCK, POU2F2, SCGB1A1, ACHE, LHX4, SASH3, N4BP3, PPP1R13L, SKP1, NFE2L3, UCK1, EPN3, DNTT, NDUFB10, AP5Z1, POLG, TENM1, CDC23, SLC3A1, MYT1L, PPP1R15A, ITGAE, SLC4A5, GUCY2D, BACE1, LNPK, PRXL2B, PRSS22, PRSS27, CASKIN1, WNT3A, GP1BA, KCNAB2, SP8, CDK5, SEC61A2, ADGRD2, PEX10, FBXO11, RIN1, ECRG4, SERPINA9, AMDHD1, CCDC181, TMEM140, GRWD1, OTOP2, HDGFL1, PVR, SMIM3, GPER1, HHIP, KLC3, NR2C2, COL2A1, IRX1, TFAP2E, GPR171, SELENOS, CYP3A5, EPS8L1, EAF1, GHRL, ILDR2, PTPRE, SIT1, PPP1R26, ALPG, SNAPC4, GPR25, LRIG1, ICAM5, KDELR3, BPIFB1, BARX1, GRIK4, WDR55, RGMA, FAM163A, STARD4, RNF39, NEUROG2, NT5C3B, KCNK18, KLF14, CATSPERD, GORASP2, DPH7, EP400, ZBTB45, PRPSAP1, TFIP11, SMNDC1, SLC10A2, KCNJ4, STAG1, PPIL2, ADGRF3, TCEAL7, SPIN2A, XYLT1, SLC13A4, RNF141, POU3F2, CYTH4, ADCY3, WNK1, MROH8, NLRP13, OXER1, TLE2, PLEKHA4, MMP21, ACAT1, CCDC50, NNT, UPB1, TMEM63B, ZRANB3, RASA1, RRP1, PIK3R5, LCE5A, YARS2, FANCG, PANX2, KIRREL3, NOP16, NUMBL, MPV17L, NR1I3, NR2F6, TUSC1, ZNF397, FBXO6, CDCA7, RAP2C, CAPN13, TRIM37, PKD1L1, CXCL12, EDNRB, MAGEF1, HEATR1, RSAD1, RUNX3, RBMXL2, FIBCD1, GFRA4, PKD2L2, FANCA, SELENOP, ASTE1, CXCR6, ARFGEF1, BPIFA1, PPP4R4, ABCA12, LIMS2, GAS6, CDC42BPB, ZNF398, HIC1, DACT2, P2RY14, ZNF446, IDI1, ZNF710, FXN, GZMA, SNRPD3, RNPEPL1, CHCHD6, F3, HHLA1, EXOC3L1, KAT5, ITGA11, FANCI, GNL1, STT3B, FAM171B, H1-5, CPSF1, POLD1, TNFRSF25, BSG, LOXL1, CACYBP, FBXO46, FLACC1, COPG1, ARSG, SESN1, CNTD1, BTN3A1, MCM3AP, AGXT2, TGM4, SLC16A8, SCTR, ARMC6, TAS2R40, TRIM40, GNA15, SIAE, TRPV5, KIF7, SAP130, SLC35G2, RGPD4, CNGB1, EME1, USP33, MANBA, SHANK1, ELK4, MEGF8, BIRC5, PRR3, DCHS2, KIF9, SHKBP1, SMARCC1, P2RY1, ZACN, AMHR2, IL36G, SEMA3G, TCF7, NLRP12, PODNL1, WDR88, GPR27, C19orf44, NPDC1, MYO15A, TLK1, XRCC3, HPN, REDIC1, PLEKHG6, PGM1, POMC, CRHR2, POMT1, UTY, TMEM106C, CLEC4C, GALNT10, INSIG1, AGAP3, TMEM139, CNOT11, RAB33A, TP53BP1, MYO7B, ECM2, CBX2, PTGER1, TMEM237, ARG2, SYCP3, CDCA3, PAX5, FOXQ1, SLF2, FXYD5, ALOX15, TSHR, MAK, PCSK1, EFNB1, AHRR, CUX1, MLANA, CD207, SLC16A6, ESRP2, ITGAL, ZNF579, DNAJC11, SPATA46, PTPRCAP, GARIN5B, ARHGEF26, CXCR3, IFNGR2, B3GALT6, TIGD5, NUSAP1, KCNK2, CDH11, PIDD1, TERT, LCTL, FRAT1, GRK2, CCKAR, SRCIN1, ANKRD52, SLC6A9, AKR7A2, C5AR2, STYK1, EPB42, SPON2, EFCAB13, TMC6, SENP5, DALRD3, TSSK3, SH3TC2, MRPS16, CD5, TBX4, REV3L, ROS1, CHRNG, NRG1, RASL10B, FAM76B, LRRC56, CERKL, TRIM14, SCYL3, CACNA1F, CALML4, ARHGEF16, ENOSF1, MADCAM1, KLK8, OTOA, KCNRG, DHX32, KCNAB1, FLNC, MGRN1, VRK2, LRP11, GNB3, CREB3L4, ATP4B, UCK2, FBLN1, PRG2, ZAN, ARHGAP45, ATRN, EDC4, BATF3, FKRP, SLC6A3, POLR1G, PCGF3, CIMAP2, AQP1, CNTN2, TEDC2, PGLS, WNT8B, CDC14B, USP50, LENG9, NUP210, DDX49, COG5, SCNN1D, DENND1C, COX7A1, ADGRG3, RIBC1, ZCCHC8, TGM6, RCSD1, ADORA2B, ESPN, COL11A2, KLHL18, VWA1, FLRT1, MYADM, RECQL4, UTF1, CLDN20, LCORL, H2AZ2, SGPP2, MIB2, CBX4, HDAC7, KCNQ4, ZBED3, HIGD1B, INO80E, CD244, GFAP, VPS9D1, SSPN, ZBED4, TXLNA, NKAPD1, GRM6, ACYP2, TBCE, HHEX, BRIX1, ZNF692, PPAN-P2RY11, ANKZF1, RGL4, SPOCD1, MTX1, GPLD1, DTNB, CACNG4, MRGPRD, AQP6, ZGPAT, KCNJ1, CEP19, SERHL2, WFDC3, MMP15, ATP6V1C2, PCNT, GPR87, MROH7, USF1, NFKBID, CACNA2D2, AVPR2, ZNF124, ALDH3B1, CORO1B, RGS3, ZNF324B, SLC26A5, UPK3A, APC2, PKMYT1, RMC1, SEMA5B, PLXNB3, UFC1, NLRP3, CLDN5, CHRD, MTCH2, BAGE, NDUFV1, USP49, ZNF296, MCUB, GATA5, KCNA6, ITIH6, PHLDA2, SPTBN5, RIMKLA, GML, MLST8, EFNB2, ULK1, TNFRSF4, OLIG2, NIPSNAP1, ACTL6A, RFXANK, MAP2K5, DHDH, C11orf65, ZMYND19, DTX3L, ZDHHC12, MAP3K10, RNF123, CHD5, CDKL1, AIP, DFFA, CHRNA3, PEBP1, COL20A1, IRX5, RAB6B, SLC2A1, CDC42BPG, DRD2, TTC19, TSSK4, DENND4B, WRAP53, BAZ1A, SORCS2, TRIM47, CDH23, DPF1, FMNL1, SCUBE2, CARM1, CHD6, ISL2, ACADS, EMILIN3, MTMR6, OTP, SPX, GOLGA3, ASAP3, DIPK1A, KCNC3, GCFC2, RNF7, ARHGAP4, SLC16A4, CD19, COMTD1, SEMA3B, NRAS, ATG9B, RAB11FIP5, HSD3B1, ACAA1, BORA, ACTR5, G6PD, CCND3, BOK, PTBP1, KLHDC8A, GSE1, SIGLEC15, NUF2, COX5A, SLC49A3, CFAP251, HMG20B, SPHK2, CRKL, CCDC190, PTPRA, CORO7, ALX3, ENDOG, STAB1, ZNF335, ITGB7, ATP2A3, NAALAD2, RAB5IF, TBX2, PREB, SLIT1, CDK3, BRI3BP, DBF4B, MAP4K1, LMNTD2, ZNF3, ACE, SFRP1, ASB14, TJAP1, IL18BP, IQCN, SELPLG, SUV39H1, P2RY13, PTPN5, KLF13, DMBX1, TWIST1, CEPT1, TMC3, POLR3K, SEZ6L, DDX51, GYPC, KRABD3, LAMA3, EIF4G1, FAM184A, SFXN5, AP4M1, NDUFAF3, CPQ, CEBPZ, ARMC12, RBM15B, ZNF669, CELSR2, UQCRC1, VWA7, TCF7L1, CCDC27, SOX4, NR2C2AP, ZNF497, CGNL1, ZNF197, ZAP70, RTKN2, ADSS1, TNFSF9, ADAM11, FOXL2, DZIP1, NTN1, OSBPL7, KRT85, SPATA9, SFN, DNASE1L2, DOC2A, THAP3, RAPSN, TRIM13, QKI, C1orf74, CRB2, LTC4S, ERN2, TRPT1, CD164L2, SDK1, SLC25A35, GPR183, ZP1, PRPF40B, COLQ, ZDHHC8, THBD, NSD2, PIK3R2, AEBP2, PABIR2, F2RL3, JAG2, SCRIB, FBN3, TNFRSF19, CHRNA5, CARS1, DCLRE1C, PRMT1, ACAT2, PRG4, ALOX15B, ATRAID, PLCH2, IFRD2, ARMC5, GRK6, EIF4B, GAL3ST3, TSC22D4, AEBP1, PSORS1C2, THOC1, CIART, MAPK13, AGTPBP1, MSANTD2, QPCTL, TEX10, TRPV3, BCAS2, SIAH2, FERMT2, KHSRP, PAX2, MYO18B, GGN, GPR18, GPR152, INSM2, CCDC78, GDF6, PLA2G3, CHRNE, MRPL57, FAM120AOS, SLC24A5, PROC, SELENOV, P2RY12, ZNF396, ELAVL3, SEC14L2, C4A, ANGPTL2, KRT3, SMAD1, BIRC7, GPR32, MYH11, TPR, TOM1L1, STRA6, DHX34, NTRK1, ZNF789, EPHX1, MARCKS, DIMT1, MED30, SPAST, SMARCA2, SLC6A18, LOXL4, ADCY7, GALC, CHST2, PPP3R1, TSGA10IP, ST6GALNAC4, LIPF, DHODH, SRSF4, SPINK5, PGBD5, SRSF12, DRP2, FBF1, DPYSL4, TRAF7, TBKBP1, SIGLEC9, ASPN, RNGTT, NICN1, EXOC4, COXFA4L2, WFIKKN1, PKP1, GMDS, NEIL1, KCNJ13, ADRA1D, MGAT4B, TRMT10B, DCAF12L1, KLRB1, CSMD3, ATG4D, CCDC18, MRAP, CLEC1A, KAZALD1, ARHGEF39, SLC26A1, TNFRSF18, PPM1G, BRK1, DLL1, CAMP, H1-8, RPIA, PSIP1, CCDC13, IL37, COQ4, TNFRSF10C, NUP160, TTF2, PDE5A, HBP1, CAPN9, MUS81, POU4F2, ZFYVE19, SCARA5, SLC23A1, SIPA1, HSD17B1, IQCE, MLXIPL, SH2B2, GPR6, TNIP2, P2RX2, ABCC10, BMP6, BBS7, SCUBE3, OPN1SW, NIBAN3, H1-3, PRKCD, ZDHHC2, ZNF517, PPP1R16A, GLS, TTC13, RAB43, PCYOX1L, RBBP5, MUC7, TMPO, CC2D2B, TRIM41, OPN3, TICRR, KCNMB4, HEXIM1, NECAB3, TRMT1L, FZD6, HS6ST2, LAMC3, ANKRD37, FBXO8, FCHSD1, GP6, NUB1, TRIM17, PODXL, EGR3, SAMD11, DNASE1L1, PLCD4, LCE2A, TMED1, B3GNT6, TUT1, ZIC5, C19orf33, NEU3, SPOUT1, ITGA4, ETAA1, PP2D1, EVC, HECTD3, ARHGAP9, LAMP3, ZNF500, MAD1L1, NR4A3, PTPDC1, CAMK2G, STK17A, TNFSF14, QTGAL, ZC3H3, ING1, EXOSC9, GRM5, IL36R, PAFAH1B2, NOS1, PMCH, PDLIM4, KSR2, WDR73, RPL10A, EIF1B, LPAR6, RUFY2, MAP3K4, HELZ2, LENG8, ARK2C, CD1D, CD1A, STAM2, NKX2-8, TMEM248, MSH6, MYBL2, EFNA2, WWC2, NAALADL1, GALR1, HEATR9, HRH3, CBLN2, B3GALT2, FOXC2, KDM4B, ADA, TEFM, SH3KBP1, TESMIN, TSEN54, ZNF276, FAM110A, USP31, RGS12, REXO1, CCDC107, AEN, OMD, ZNF76, MYLK2, NCOR2, ZSWIM8, DLX2, PPTC7, TIGD7, CCDC62, LGI2, CLASRP, OCA2, TRPM5, RASGRP1, TTYH3, PKP3, GATA2, CYP7B1, SELENOK, ADAM8, IL5, ELMOD3, OR10R2, FAAP20, DUOX1, ZDHHC11B, CD7, SRPX, IGLL1, ABTB2, EGFL7, MLX, RPAIN, METTL21A, ARAP3, TULP1, LEMD3, POLR2I, SIGLEC11, TREX2, GNB2, CRYAA, MIA2, URB2, MYCL, GALNT12, SLX4, FAM216A, MAP9, TMPRSS9, NT5DC2, CD79A, POU4F1, LTO1, MMP25, LCAT, STK11IP, EPHX2, ADAMTS10, ANGPTL6, SEMA4C, DNAH9, IGSF21, CNTN5, DCAF13, MARK4, C1QTNF2, MMEL1, PHF10, FBXL17, H4C6, IL24, FAN1, FUZ, CHST6, LDOC1, SRM, GRM1, ZNF469, WNT4, PGLYRP4, HIP1R, WNT11, PNMA5, COCH, B3GNT2, LCN9, ZNF367, DEF6, MTCH1, TRNT1, TIAM2, TRABD, MSH5, LBX2, MTMR10, KCNIP2, CLDND2, CAD, SOX3, MED9, IL17D, SIGLEC6, PTPRU, LATS2, PEX26, SLC9A3, PLXNC1, SPRTN, MYH6, CEP164, CFAP410, ARR3, SLC22A4, SWSAP1, SCNN1B, ADAMTS2, B3GAT2, ABCC11, PPP4R3A, PRKAA1, FGF4, CRTC2, TRIM55, DMKN, SOCS2, CDT1, CARD14, GPR55, BCL9L, FBXL7, POC1A, SCARF2, CD68, ACIN1, MSH3, PICK1, SUMF1, CIDEB, C1QTNF4, ICAM3, MCUR1, BEST3, SNX12, DDX39A, MCM6, S100A11, SCMH1, TMEM129, NOD1, SYNC, B4GALT6, OPALIN, RLBP1, BPIFB2, GNPTG, CATSPER4, GOLGA7, ZNF219, PLEKHB2, WAS, GPR88, FES, NKD2, PSD4, CDHR1, LRRC14, CD22, LHX6, PPP1CB, PRDM8, CCDC40, CPNE9, MAFA, SLC7A6OS, E2F1, FADS2, RNF43, GRM8, ADAMTS16, LFNG, NXNL1, RUNX1, CAPN12, IFFO1, SRD5A1, BCL2L12, NBEAL2, TPSG1, ANO7, COMMD5, CDK13, ZNF34, MRPL4, H3C10, SGPP1, EPHA10, DCBLD1, NPHP4, ENTPD2, FANCD2OS, CD27, TRIM32, ZNF565, FOXF2, KMO, ZYG11A, CCR9, SHISA2, PRKD2, SLC35F5, RXFP3, EPHA8, KRIT1, ESR2, NIT1, ADAMTS19, HOXD1, PAPPA, ITGAM, LYN, HID1, CACNA2D4, NOSTRIN, KLF2, TSC22D2, CD79B, ABCB9, HPCA, MTIF3, MST1R, PCSK9, PFKFB2, CYP46A1, CLIP3, PPP2R2A, DNAJB13, KBTBD6, ALOX12, HEPN1, SEC14L5, NOD2, HSPG2, GLI1, CPZ, MYL4, VAX2, KCNQ3, MCM7, ABHD16B, TRAF3IP3, SUPT7L, USP36, AP3B2, AUTS2, SLCO5A1, ATP12A, PLXDC1, RDH8, SLC16A14, MEFV, CHI3L2, DHH, RFTN2, PRPH, THOC6, RBPJL, CNNM3, SIGLEC7, WDR83, SAG, TBC1D17, MOAP1, GPR135, EXTL1, ABCA7, CILP2, C3orf18, MCM2, ST3GAL5, SCARF1, MRPS22, TSLIG1, TLL2, CFAP70, SPTBN4, CACNA2D3, CALCR, CLEC11A, H3C12, TAS2R39, POLDIP2, ATOX1, LRRC61, ALPL, RDH13, TAF6L, RFX6, SPPL2C, TAMALIN, CYP3A4, RGS14, ISCU, SLC2A4, BLTP3A, USF2, ZNF683, CLEC4F, SNF8, B9D1, LAMA1, MDGA1, CENPN, RGS11, CADM1, GALNT14, PLXND1, ACP4, RETSAT, NAPSA, KCNIP4, TM6SF1, OTX1, CD3D, PLEKHN1, FHOD1, NISCH, ARIH1, PAX4, AP3D1, SPATA4, CPB2, RNF32, CTNND2, CCAR2, IL17RC, CHTF18, PIEZO1, ITPR3, COPS8, GARIN4, APOB, MTMR1, TRIM52, SNIP1, SCAND1, CEP104, GDAP1L1, CDK5RAP1, AURKB, HAL, RING1, TCF3, PRTN3, TBC1D2, PCGF6, CD247, PODXL2, IFT20, MIXL1, SLC22A1, PNLIPRP1, ZNF585A, GLS2, EN2, RBPJ, PLXNA2, XPA, SPAG17, APLP1, PROK2, OGN, IQGAP3, SLC6A20, ATXN7L2, NOX4, CSPG5, TFEB, GLIPR1, BSND, CDKL5, FSIP1, KIF20A, CALHM2, CC2D1A, DNPH1, GNAS, RNF44, SBF2, SH3BP5L, ZFP36L2, RASAL1, CNMD, TNFRSF8, RFX2, CHAC2, NFATC4, HOXB7, KRTAP10-12, WHRN, BRD8, GTPBP1, TMPRSS6, FUT8, EPHB6, NUDCD1, NUDT13, PDHB
